Source: Rummagene, which extracts columns of genes from supplementary tables. Genes are given as human symbols even where the study used another organism, and not in the table's order.

Genes (1603): MATR3 ACSF2 FAHD1 SNX27 MAPK8IP3 EIF3K HPRT1 PGS1 AP2A2 CPEB3 APOA1 CD81 HSPB6 SRC CRYM PRR36 VPS4A RGS6 COPB2 ISOC2 PI4KB CLINT1 ACYP1 PPM1F CISD1 VAC14 DUT PFDN5 TRPT1 VAPB PLCD3 GSK3B NUDT3 CAPZB REPS2 LMO7 APC KIF1A SNAP91 WIPF3 SGTB PSMD2 TKT PHB2 PMM1 RCN1 PDXK SNTB1 VTA1 PSMD1 STX12 RAB4B PPIL3 EEF1G NAGK IDH3A GIT1 STAT3 PRG4 AP2B1 WDR37 RAC1 FKBP2 CLIP3 AGAP2 PSMD3 TPP1 CIRBP STMN3 ZPR1 PPP1R2 BDH1 LDHB CADM1 IAH1 SRXN1 EHD3 COPS7A NCK1 STIP1 RAB1A GATM MLC1 HNRNPC GLOD4 SCRN2 CRK TOM1 ACOX1 PAM16 VDAC3 PRAF2 MTSS2 PPP1CB EHD2 FXYD6 DLD NDRG4 FKBP5 PURB PDE1B MCAM MYH9 VAPA RAB6D TAB1 ARF6 CDH11 SF3B2 MT3 RPN1 MTPN GFAP RMC1 GPM6A EMD VAMP2 RHEB PREP MYO1E DHRS7 UQCRQ KLC2 VPS29 TUFM ASAP1 PALLD AGFG1 PEBP1 APBA2 NPLOC4 CMC1 LRRC7 HCN2 TTC7B MT1F FMN2 PAK2 PCBP1 SNX5 PDIA6 GALK1 ETFB ECI2 STX6 PTK2 EIF3E ATG3 FKBP4 ACSL1 KLK6 CMPK2 RNF13 ECH1 SORBS3 SYN1 PCCA PPIA DPP3 NCKAP1 MCEE TPRN RDH14 SYT2 HBG1 FHIT CLIP1 ASPG SNX4 SBF1 PGK1 PDPK1 PPM1A PDE12 PA2G4 MPP7 PHF5A BCAS3 HECW2 ILF2 HNRNPD ELOB FARP1 RUFY3 ICA1 SLC1A4 ETHE1 EEA1 PPIF RNPS1 NTRK2 RAB21 MPI MT-CYB CORO7 RAB2B NUDC FLNA PRDX4 NDRG2 TPM3 LMTK2 RAB8B WASF3 XRCC5 NEO1 CPT2 GRIA3 PLPP3 DHRS1 OSBP BAG6 CPNE4 PGP COX5B BCAR1 SYN2 PPM1H XRCC6 ADD2 MX1 MPDZ SCO2 PHB1 CCAR2 OMG XPO1 HIP1 FAAH USO1 PCLO PCBP2 AZGP1 MT-CO2 C1QBP RACK1 SIRPB1 CNNM2 SCG2 MRS2 GREM1 GRN PTGR3 PLD3 PRDX3 CETN2 PRRT2 CD9 PPIB HDHD2 SGIP1 MEA1 SUOX CPLX2 EVL ZYX BCAM ITSN2 TPM1 KYAT3 TTC9C RAB15 RGS11 THY1 PRELP PTGR2 ABR CLSTN1 KCNQ2 ROCK2 PRPS1 EFEMP1 LAMP2 VPS11 LMNA DLG3 TWF2 PLIN3 TXNRD2 PNPT1 MFF VWC2 CHD3 ARPIN NID2 SRSF3 MROH1 CKAP5 CKAP4 SYNPO CAMKV SCRN1 VAMP1 ANXA11 RPL14 TFE3 NPTN TBCD PFDN6 DDTL PSMD7 SF3A3 JCAD FNTA CD14 LSM6 SCG3 CTBP1 GANAB ATP5PO SEC13 CAPS2 MTX2 APLP2 RBP2 SHC3 OPTN BRSK1 DOCK3 ROGDI C1QL3 NFU1 SPTBN1 COX5A TACC1 ERP29 MAP1A ARPC3 ATP5F1E ACSS3 VPS50 KCMF1 FN1 TMX4 TSN RAB3A SDSL ETFA PEPD BAD KIF2A SON TNPO1 ADA PPIG RTCB SLC32A1 GLIPR2 DDAH1 FSD1L PYGB ASPA KIF5C MIF CSE1L CADM2 PFDN2 NUBP1 DTX3 APBB1 TANC2 NCK2 WNK1 CD40LG PSD HINT1 HNMT HINT2 DCLK2 COQ5 TSSC4 TRIM2 PPME1 RTRAF MYO1C GAB1 SND1 GSTP1 MOG GRB2 ARSA CPSF6 EIF3B TNIK PLCD1 GMPR PSD2 NRCAM APOO EXOC1 GMPR2 SRSF2 CDC42EP4 RMND1 PDCD6 PLLP EPN3 NFASC HMGB1 SMOC1 CBL SVIP EIF3F RIMS2 CENPU STUB1 TANK ATG4B SULT4A1 G6PD SKIC2 SSH1 EMC7 SCLY NONO PCSK1 PGAM2 FOXK1 NDEL1 MAP1B NCAN PTPRN UBE2F PABPC1 H1-10 NF1 NYAP2 NLGN2 DNPH1 JAM3 AP1G1 ACYP2 H1-0 NME2 RGS12 TLN2 VPS51 RASAL2 NCALD PLCL2 PDK3 GRM5 STOM IGK MSRB2 FMOD C12orf57 MYADM PLEC GCSH FABP7 LSP1 APOL2 NIT2 DLG4 SRSF1 NCDN MEGF9 ERVMER34-1 ACOT7 PJA2 CSTF2 WBP2 RAB5A NDRG1 ELMO1 NUP62 CALM1 GAS7 SERPINA1 STRN4 MAPT OPCML HOOK3 OCRL SFXN4 GGT7 MECR GNAI3 PTGDS CNTN2 GFRA2 APBA1 FBLN1 CPNE5 COQ9 PRMT1 RHOA MTX1 EXOC4 WDR48 SFXN1 UBR1 ANK1 PCDH9 EEF1A1 ERMP1 CPT1A MYO1B CDV3 FAM3C NEGR1 MAP4 MRTFA AGAP3 EPS15 CCNY PUM1 ACAD9 HACL2 LSAMP EXOC8 NAA10 RCAN1 CELF4 SDHA TNS3 TDRKH DNM2 BLVRB EHD1 IDS CPLX1 CHMP6 GRHPR TXNL1 CALB2 FABP5 SAR1B RAB23 GAMT LRIG1 TAB3 ARF3 IDH3B SCP2 FAIM2 ITPK1 TJP2 DBNL CBX1 ACACA SHD THAP4 REEP5 FUBP3 EEF1B2 NEBL SPG7 FSCN1 MBP DPP10 VDAC1 DDX17 DDB1 HIBCH RAB4A LAMA5 BLMH ARPC4 MT1X HSPB8 GPM6B GSTK1 CRTC3 ABCE1 GSTM3 ARRB1 LAMC1 GCDH MFN2 GSK3A VBP1 MGMT GLTP DCTN3 CD5L EFHD2 EIPR1 DCTN6 EPDR1 KTN1 GAA RAB7A CLIP2 CEP41 CBR1 AAK1 VPS26C BOLA1 IGLL1 TRA2B TRIM9 TPPP L1CAM HNRNPF AIMP1 P2RX7 ESYT2 MLEC MARK1 PPP1R3A AHSA1 TPT1 PLD1 SPECC1 RAB1B NCAM1 UBFD1 AVEN PGM1 GIPC1 APEH AQP4 CAP1 PPID NOLC1 ATP6V1F DCLK1 DNPEP DDOST KIFAP3 PIGS OXR1 GGT5 NOP56 ACTC1 GAB2 EGFR LAMB2 HIP1R CISD3 MTDH ZFR POTEJ GHITM LGI3 HEBP2 HTRA1 MARK2 FDX1 OXSR1 CABP1 ADAR DIP2C FAF2 STRN ATP4A XPO7 UCHL3 SYK WASF2 CDC42EP1 MINK1 ICAM1 OAT TTC1 RHOT2 HERC4 UQCRB CUL5 PDIA4 ANXA3 GPRIN3 UFD1 RAB35 MAGI2 SCRIB RPAP1 EPHA4 THOP1 PALS1 LHPP AMPD2 ISLR G3BP1 ACTN1 NEFM GSPT2 SYT1 PON2 ATP9A MLIP MYH14 INF2 ALCAM RO60 CHP1 SRR HSPB1 RGN WDR1 CSN3 ECSIT DDX6 ABI2 SLK PDCD5 NUP50 PRDX1 KIF3A GNAI2 DAAM2 LUZP1 IGFBP2 LDHD PTPA WNK2 PALM2AKAP2 TMOD1 SYAP1 ACSL3 DDX3X SV2A NFS1 HPCA TGM2 HK1 VCAN LMAN2 PPT1 SPAG1 PHPT1 COASY VGF LASP1 RIMS1 NRIP2 AIFM1 GPD2 PKP4 SCN2B FHL1 SRP14 AIP PPP6R2 ARF5 ATP6V0A1 PDE1C TSC2 NUDT9 COA6 SLC24A2 FHL3 RAB5C PRDX2 CNN3 RTN1 HEBP1 DEFA1 PTPRK SNX2 ARCN1 LARP1 DLG1 RBMS1 MYO5A MYO1D ASAH1 FN3K POLR2I SLC44A2 NAV1 PRR18 AP2S1 GDPD1 CCT6A SRSF9 HTRA2 RIMS3 TRIM3 CD109 MGLL TIMM10 SIK3 ATP5PF ATG7 ANXA1 TNS2 LZTS3 PIN1 MYLK QKI CD38 LMAN1 UBE2Z HCLS1 RMDN3 PRCC CCDC6 UBE2K AGRN WASF1 NIT1 COPS4 RAB18 CBARP FCGBP HADHB MAP1S FIS1 NPTX1 PSME1 ARL3 PPP6R3 GLYR1 TRAP1 ASPH CD47 ELAVL1 SLC12A7 DCTN1 TSFM CDC42 IGSF8 ATP6V1D GSTO1 TLN1 MOBP EMC1 RTN3 NENF GCN1 DOHH PNPO HUWE1 BAG5 NQO2 GSX1 PCDH1 SET NASP EFR3A AGAP1 GNAQ SUPV3L1 TIAL1 EEF2 VAMP3 ARSB TBR1 TIMM29 NOVA2 LIMS1 ECPAS MCCC1 SV2B IRS2 UBL7 CCN6 GPD1L DCXR SLIRP CRKL RAN OGFR C1QC ALDOC PGAM5 GPX1 PSIP1 ZFYVE19 SNX12 QDPR PSMD9 ANXA7 PRRT3 PARK7 PPOX RAPH1 HADHA STX7 PEA15 MLF2 COPA RAB3C VWA1 TPP2 PDE1A HSD17B10 RAP1A AIMP2 ARFGEF2 GNL1 CBR3 LMTK3 CFDP1 CD59 MPRIP PPP1R12A FDX2 TIMM44 CRIP2 RAB6B FUBP1 ADAP1 NOP58 ALDH2 MICOS13 PCDH7 NPTXR GNA11 STX1B GNA13 HNRNPU RAP1GDS1 EDF1 CBX3 AJM1 MMS19 PYGL TFRC SERPINA3 ITIH4 UBE2O ABCA2 PDK2 TESC ARPC2 NID1 SKIC3 LAMA2 NPC1 AGFG2 MAGI3 COA7 SYNC COX20 GAK TLE5 RAB14 RBM4B COPB1 ELOC DCTN4 ATAD1 AMER2 PDE4D UBXN1 BUB3 AP2M1 AP3D1 USP9Y AP1M1 RBM3 HNRNPR RASA1 VAT1 ITPR1 C6orf58 ENPP6 KNDC1 STAU1 MT1E CALB1 CADM4 ARPC5 CAPG PLCB1 KCNC3 TENM4 PI4KA GRM3 GNAI1 PRKRA SNX3 NEFL SCYL1 ITPKB STIM1 TIPRL ICAM5 LETM1 SDHB CRTC2 GGA3 PHF24 NBEA SUPT20H PSMD5 UQCRC2 MYO6 ILF3 EFR3B CRTC1 EWSR1 CALU NUP35 TIMM13 NCLN EIF3D WDR13 HDAC2 SGSM1 KHSRP DFFA BASP1 PGM3 FUS MT1A MPP2 CYP21A2 ASTN1 ALDOA DDAH2 ACSF3 KPNB1 NDRG3 GNAO1 PARP1 PPIH ACBD7 CPSF4 RBM14 TYRP1 NOMO3 ARL6 CHDH NAMPT DPP7 TSR2 SCRN3 SSBP1 HSDL2 TPD52L1 FBXO2 RING1 NEDD8 FAS GPHN RBMX MAP6 CNP RHOT1 CNPY2 UBA3 ANXA6 MTCH2 PAK3 ERP44 COMT NPC2 STX1A ATP5PD APOE KIAA1217 TAF15 SYNRG CUL4B UBL4A TACO1 MYL9 SCFD1 BOLA2 STX4 NSF AMPH TIAM2 LGI1 UPF1 PPTC7 SAMM50 PSMD6 MYL6 CALR GSTM2 CARTPT PLCG1 CALD1 PMPCB IRGQ PDPR EDC4 AP2A1 OLA1 ISCA2 UCHL1 HINT3 HTT PYGM IFT27 HNRNPK FGF1 NCOA7 SFXN3 PARVA CSRP1 FLOT1 NUCKS1 PADI2 NISCH WDR7 CMC4 RAD21 ADH5 EDIL3 NUP98 NUFIP2 SPON1 SFXN5 SYNJ1 CLIC1 COPS5 AGL PTMA GRIA4 HNRNPM TIMM50 SIAE LIN7A SCN1A CDC37 MYH11 JCHAIN EXOC7 CREB1 PHGDH OLFM1 MYL6B GNS RPE APLP1 HMOX2 RAP2A CHMP5 OPA1 CDS2 GGCT LMNB2 MYG1 APOD NACAD STMN1 DTNA UQCRH DDX5 GPSM1 ABCF1 SPAG9 H2AZ1 EEF1D ACTN2 FGFR3 STAM SNX15 LIN7C PPIL1 NEFH FBN1 SPOCK3 ITCH NCEH1 SAA1 BDH2 CCDC88A HGS RAB6A SKP1 NUMA1 WASL PRKDC EIF3G RPTOR MT1M ANXA5 ITPA UBA1 GRIN1 MT1H CDC42BPB ATOX1 OSTF1 GMPPB KIF5B CSRP2 ABCF2 NTM CELF2 RBM12 PUF60 COQ8A ACLY SRP68 MAT2B MGST1 PRPF19 ANLN TFG STMN2 RBBP4 GMFB PTGES2 BCAP31 MESD IKBKG UBXN6 NGEF PFDN1 BIN1 PTPRA UBE4A TKFC PPM1G PPP1R12B HMGCL ANXA2 PALM FMNL2 PTPRF PSMD4 GNB5 TRNT1 MTCH1 ACADM SRRM2 KNG1 TIMM9 ISCA1 GRIK5 SMAP2 PANK2 TXNRD1 FLII FLOT2 FDPS DNM1L CELF3 ACOT9 ANK2 GPC1 TCEA1 RIDA TPD52L2 UBE3C RIC8A CCAR1 COPS6 NHP2 GRIK4 ADD1 PCSK2 TMOD2 EXOC3 PACS1 ITSN1 ACSL6 EIF3I TBCE APOH NQO1 NUMBL GRIA2 RABL3 ITPKA POTEF VASP BAALC ECI1 VPS35 CRYL1 NELL2 EDC3 PAXX PDE2A KLC4 C2CD2 PANK4 DMXL2 MTCL3 CHGB UBA6 EIF1B PLD2 HACD3 PIR STRAP PCBP3 RALY SNX1 ANK3 ACSL4 ILK PURA ANXA4 AGK TOP2B NUCB1 THRB ATP6AP2 ATP5MG AP1B1 AMD1 RTN4 RRBP1 TOMM40 RCN2 PTK2B AKAP5 ENAH GSDME LDHA WDR47 UBE2N WIPI2 CD99 NCS1 SNPH TOMM22 BAG3 MADD MTMR2 TBCB AAMDC PTBP2 COQ3 ATP5ME RELCH C4BPA UBR4 TPPP3 VAT1L CAND2 VPS36 ALDH18A1 IVD TBCA WFS1 P4HB ACTN4 ILDR2 DTD1 TPR BCAT1 MACF1 CPNE3 DDI2 FKBP3 IPO5 MTAP MTURN EPN2 PSPC1 CIAO2B VPS52 LUM CD44 G3BP2 RPRD2 HDGF HYI STAT1 DHX30 LZTS1 UBE2I RHOG LPP ATXN10 IST1 STK39 FLNC CRYAB MAGI1 DGKE AHCY VSIG4 CMC2 DHRS4 SYT12 ARL8A ENPP2 DHX9 DAG1 SGTA DUS3L BCAP29 CADM3 SUGP2 ATXN2 PRDX5 ACAT1 DGKZ UBA5 DCTN2 PEX5L OGDHL KCNB1 MBOAT7 PTPRS GRIA1 DIP2B CZIB PPP2R1A NMT1 LYNX1 CNTN1 AIDA ARFGEF1 RAB9A SNRPD2 HAX1 PPDPF IPO7 PBDC1 ALS2 VDAC2 IGBP1 LIMK1 PDIA3 SF3B3 HSPA9 HAGH MAST1 RBM39 PLCL1 PGAM1 YLPM1 CPT1C VPS4B ESYT1 SLC44A1 RALA REPS1 SDF2 ACAA1 RYR2 MMAB SYNE1 SPART FSD1 SARNP IMPA1 PRDX6 PAFAH1B1 CPNE8 OSGEP GPX4 MLST8 CD82 SHC1 A1BG UBE2M SNX6 SH2B1 MGST3 PEX19 FLNB DECR1 KCNA1 TPD52 IDH3G COPG1 TPM4 DKK3 PACS2 TRIM28 DMD RABL6 TRIO GRM2 PCCB GDAP1 SUMO3 PAK1 SAFB2 BRAF PGM2 BCAS1 PCNP SF3A1 BSN TOMM34 THYN1 ISCU SAA2 DOCK9 RANGRF COBL SACM1L RHOB CCS CPNE6 MVP ACOT8 SHPK SUMO2 GLRX5 PTGR1 DLG2 SYT7 CDC5L DPP6 SUMF2 CAP2 SRSF7 UQCRC1 ABCD2 PGK2 SMAP1 EPHB6 GNAZ WDR44 WIPF2 TTBK1 CCN3 JAM2 APMAP MPC2 SCN2A UMPS F13A1 RAB10 OGT KLC1 BCR EPN1 UVRAG MTOR LRP1 MECP2 MAP9 USP9X SNX30 CYCS CUL3 CLIC4 VSX2 ALDH5A1 HCFC1 RCC1 COPS8 ACTB BPNT1 PPP5C SAFB MYEF2 RAB12 LY6H LSM4 CPNE2 CNBP RDH11 UFM1 NCAM2 CPNE7 CSN2 CSDE1 DGKI RAP2C CNPY3 PSD3 EIF3A ALYREF PLIN1 DCTN5 BSDC1 HYOU1 AP3B2 NTPCR DDX1 CAND1 MYH10 SYN3 HBD SIRPA RAB2A CDK18 SYNPR RALB CDC42EP2 MCCC2 CDK5 PDZD8 NUDT5 MRTFB CNDP2 BANF1 KCNA2 NOP10 NME1 RAP1B SNTA1 VCL UCHL5 DCUN1D1 HNRNPL SFPQ MAG PMVK ABI1 HBB OTUB1 GATC TMED7 NOVA1 STRN3 OXSM FKBP8 CUL2 THTPA PTPRD NPM1 COPZ1 SETD7
Column: 41467_2025_67744_MOESM4_ESM.xlsx-Figure_5-_Quantified_proteome-Gene_Name

Genes (674): NUDT15 NAA16 FAM117B ABCA8 SLC39A14 MYOM2 PRICKLE2 UBE2QL1 MERTK YES1 COL4A1 CAPS DENND2A RANBP3L ST3GAL1 CAVIN1 IQCJ SHROOM1 FMNL2 CARNS1 SOCS6 KCNQ2 DUSP16 CCN1 ZGLP1 HSPA2 HAUS3 HNRNPUL1 KLHL25 TAGLN2 PCBD1 BCOR GJC2 CNTN3 NFIB ADGRF5 SLC25A42 RND1 MGST2 SLC45A4 WSCD2 BRD1 ZNF138 HHAT APOLD1 SESN2 SEC14L5 MGP DUSP1 TUNAR PCMTD2 ATP11A SPAG5 PCSK6 HPCAL4 LMAN2L PERP FAM107A RSPO3 PNMA8A TOM1L1 CASP2 FLT1 TRIO GPR12 IDS SLC7A5 GFPT2 RNF227 SPMIP1 PAPSS2 TIMP1 RHOF KIAA0825 AMOTL2 RAB13 MED30 TLCD3B NRG2 ATOSA SMAD9 MRAP2 HHIP LCA5 CXXC4 UBFD1 TRIM59 RAPGEF4 KHDRBS3 SNRNP48 FBXO32 SERPINA3 BHLHE22 YDJC TMPPE C14orf132 CERCAM ELOVL1 PTPN14 CBLL1 NUDT10 BLOC1S4 C2CD4C TMEM97 ERF PNISR PSAT1 TMIE CLASRP ETV3 PPP4R3A SALL1 PWWP2B CEBPG SLC24A4 IQGAP1 CDC14B MTCL1 PKNOX1 COL9A3 AKAP7 TMEM63A TCHP NEDD9 TSPAN17 KLHL24 ADAM33 MCPH1 FANCL PALM CNOT7 BANF1 CACNA1D METTL25 MXD1 SIRT1 BSDC1 FOSB GLTP RNASE1 HAMP PROX1 TMEM158 HAPLN2 ZFAND2A WHAMM GRM1 ERMN CGRRF1 ATXN7 NPR2 MBOAT7 ASXL1 SMARCC1 RIMS3 MPND RC3H1 SOX2 TMEM125 MYO9B CYP27A1 RORB LY6E TOPORS CBX7 PCID2 SLC7A1 IGFBP3 LHX2 MYC MTMR10 RASSF7 FLCN FOXN2 SOX4 RBFOX3 TMEM132D MESP1 TMEM54 JAM2 ADPRHL1 PPP1R3D PLPP4 PRSS23 XK LRRC2 ABHD8 CKS1B DUSP7 DDN BRPF1 AIF1L KDM2B USPL1 MCF2L2 CTPS2 DFFB ZNF263 SGF29 SDF2L1 PHLPP1 PRELID2 IRF2 ALKBH1 PECAM1 ZBTB6 MSANTD2 NGB CCT4 ART3 IFITM2 ACTA2 GPHRB CREB5 NR3C1 DOCK10 ZNF713 MYRF TRIM17 TFEB MAL DGKB CAPN3 SOX10 MAML1 STOM PTRHD1 MSL2 EXOG CERS2 KHDC1 LRIF1 CCN3 AMIGO2 TEF PTCH1 MRGBP PTGFRN YRDC RBP4 LIG1 STAG1 ARRDC3 SHC3 CYB5R2 NR1D1 B4GALNT1 PHF2 UMPS TM4SF1 RAD54L2 SH3TC2 DSE UGT8 WNT3 CA7 FEZF2 ANXA5 GSTT2B HTR5A RGS14 DOC2B LYAR DNAJA4 FOXN3 ZNF426 JPH4 RFX1 GPBP1 ZMYND8 SIMC1 PDE8A PLPPR5 GJC1 OTUD4 GPR137 KLHL29 RYBP BAG2 WFDC1 LHFPL6 RHOQ MED9 HUNK SMAD7 FAM107B FLNB HMGA1 ANLN PPFIBP2 PPP1R15B CDKN1A DHRS3 PRDM11 CCDC34 ICAM2 STARD9 PRRT1 VGLL4 LAYN TMEM107 TCEAL6 ENPP2 PEX11A S100A9 CLDN11 RARB TGM2 VSTM2L ZNF83 PLPP2 MTUS1 TMPRSS5 ANGEL2 MORN4 YBX3 HIP1 KCNG1 PRRG1 ZFP62 RCN1 CISD3 CAPN5 MRO GPR37 ZNF565 RGCC FAM53B RBM39 CPNE2 ANKRD10 FA2H LPL POGK PLCB4 MINDY1 KCTD21 PAN2 PLSCR4 NR2F6 HS6ST2 AMER2 SRXN1 REEP3 ZBTB38 KIF5A SYCE1 EIF3G LDLRAP1 RAI2 ZNF436 CRTC1 VAMP3 OLIG2 GLRA3 SIGIRR TAMM41 CNDP1 UBR5 CRYAB PLD1 ARHGAP24 NIN SNTB2 CRTC2 SPECC1 C21orf91 HSP90AB1 SELENOP PDLIM4 CD34 KLK6 GADD45B ARAP2 ABTB3 ARHGAP32 SLC25A1 TTC9B HBP1 IFIT2 YJEFN3 SPARC SLC16A2 SGPP2 FAM13A UNC119 ACVR1B GARRE1 CILK1 PXN RBAK TIPE1 MAP6D1 OPRD1 CAMK2A ZFP36L2 VASN PLOD3 ZNF141 UNC5D CHD2 PRPF40A TRIM26 GDF10 YAP1 PI16 CDC42EP1 ARHGAP10 ABHD13 ZDHHC20 CXCL12 MTRF1 TENT4A CXXC1 CTDSP2 MAOA ANKZF1 PPP2R1B HDAC4 CLN3 TRIM4 KCNH8 EDRF1 THAP2 COL7A1 CIB2 FBXO8 CCND3 DUSP8 S100A8 PLEKHA8 EMP1 EARS2 GSE1 ZNF664 TEPSIN ZIC2 HSPA4L REPIN1 RFTN2 RAB39A GABPB2 PLEKHF2 PWWP3B CDK12 SENP1 LMTK3 EPB41L2 KCNJ11 TJAP1 SLCO1A2 LDB3 HMGB2 H2BC21 TFDP1 IFITM3 SLC31A2 FOLH1 CDKN2AIP IFRD1 EEF1A2 USP27X HRH3 HIF3A PLOD1 KIF5C KCNK3 ZSCAN29 ABCA1 DEXI PAPOLA TAFA1 HRH2 MGAT1 SLC25A38 MYL9 TENT4B DIDO1 DCP2 MTCL2 ABCC8 STK17B PLEKHG3 CPQ NEURL1B SLC8A2 ARID4A FBXL19 JAM3 TSPYL1 TRIM52 TAF4 DOCK5 LAMA5 ABHD3 HBA2 ITGB5 PRDX6 SSTR1 PLP1 GDAP1L1 PLA2G4C RGS12 MMP17 GIMAP4 C1orf115 TNFSF12 HOPX TET3 GANC TF SOSTDC1 ARL4A OPRM1 SIRT7 DGCR8 SERP1 KDM2A CROCC UQCC4 MTFR1 TRAF3IP2 USP28 LRP4 TMEM271 TMTC1 FZD4 ABLIM1 SFSWAP WTIP UBC USP54 BCL11A PRR18 ANKRD33B RTKN SHANK3 POGZ HERC4 CFLAR PHF19 FOSL2 BBLN LRRTM4 PNMA6F ZNF771 SLC5A11 FBXO30 MXI1 DEPP1 MAP3K20 HVCN1 PLEKHH1 RASL10B TRABD CDC42EP3 PPP1R14A CD22 PELI2 HIGD1B ENOSF1 ZNF318 SLC44A1 PPP1R14C MATN2 SYNJ2 ORM1 TMEM98 SLC17A6 ZNF835 CDK5RAP2 RNF175 C2CD2 CHST1 AGPAT2 B3GNT2 SLF1 GPR162 XRCC6 BMP1 INO80D HECW2 CNNM2 UIMC1 RBM33 SPEN TRNP1 SLCO3A1 PRRG3 MICA KRABD2 TMCC1 ST18 GADD45G MIMS2 C1orf35 CALB1 NDE1 FAM222A OSMR TPST2 EVI2A GPR26 POC1B XRRA1 B3GALNT1 SOCS3 TLE1 PLLP PRPF39 OTULIN RIF1 VCAN POLR1D NCBP2AS2 P2RX7 SEC31B TRIM56 SLBP KLHDC8B SATB2 DMPK NCKAP5 ADAM32 CRYZ TEX29 CACFD1 NEIL2 SLC13A3 TMEM235 KCNJ9 GTF2IRD1 CDKN2D TMEM144 BLOC1S3 DNA2 SNAP23 PUS3 NGRN RUSC1 IKBKB CFAP90 MOG TGFBR3 LURAP1 GRM7 GALNT16 SHPRH RASL10A BCAR1 TCEA3 KCNK12 TCF3 ARHGEF10 PRKD3 LRRC10B ADAMTS2 SERTAD2 COL4A5 ASPA RNF150 SLX9 SLC14A1 CPNE8 FAM124A PLCXD2 HEBP2 JPT2 DCUN1D2 ABCB9 CHD1 LY6H TNRC6C TMEM106C
Column: 41467_2025_67744_MOESM4_ESM.xlsx-Figure_7_-_DEGs-Unnamed_3

Genes (27): PDSS2 PEX11A SLC27A2 LRP2BP POM121C SMC5 FILIP1L GNB1L FGL2 TENT4B FHIP2A WASF2 LGALS9 TTI1 SH3GL1 HIRIP3 ZNF345 MMP15 ADSS1 SGMS1 ANO6 GORAB ZNF333 SLC30A4 SMTN KDM2B TRIO
Column: 41467_2025_67744_MOESM4_ESM.xlsx-Supplementary_Figure_8-Unnamed_3

Genes (69): SLC38A11 VEZF1 CD82 ENKUR PROX1 RTL5 PEX11A SLC24A4 MMP15 TENT4B MKS1 GSDMB GLIS2 PHTF2 TNNI3K SMC4 IPMK TNS3 DTWD1 SLC30A4 ANXA2 SH3GL1 PAPOLG NPPC PCDHB9 MT1H DDIT3 TMEM108 CENPL SNX11 ZNF805 TRIO TGFB1 BMP7 MRC2 LNX2 SNX18 ANGEL2 TOP3B ACADL ADAMTSL1 GIMAP7 CYP20A1 PACSIN3 H4C11 IRF2BP2 LRATD1 HCK DEF6 FILIP1L MOG SFT2D2 KATNAL2 SMTN CASP7 YBEY FOXJ1 BAMBI GPAT3 ID1 ZNF207 CEP57 HIC2 KDM6B RCAN3 GNB1L ZNF141 SLFN11 RAB7B
Column: 41467_2025_67744_MOESM4_ESM.xlsx-Supplementary_Figure_8-Unnamed_9

Paper: PMC12847749
